Paper: PMC10587567
Source: Rummagene, which extracts columns of genes from supplementary tables. Genes are given as human symbols even where the study used another organism, and not in the table's order.

Column: Table_1.DOCX-1-Gene_Symbol
Caption: the 2−ΔΔCt method. Measurements were performed in duplicate. TaqMan Assays used are listed in **Supplementary Table S1**  Click here for additional data file
Genes (18): MAPT, ZNF558, SAA2, HSD11B1, APOF, GPR119, HPX, UNC13C, ICAM1, APOA1, CUBN, KCTD8, ALB, HSP90AA1, OR2L13, GOT1L1, CLIC6, SERPINA1

Column: Table_1.DOCX-2-Symbol
Caption: the 2−ΔΔCt method. Measurements were performed in duplicate. TaqMan Assays used are listed in **Supplementary Table S1**  Click here for additional data file
Genes (24): PLCB1, SOST, MAFB, CDX2, IHH, UPF3A, EPO, NTF3, MAFA, CA1, ALDH1A2, GATA1, TTC23, KCNG4, LNX1, CLOCK, DYNLL1, MAPK6, NR2C2, CA4, KCNK9, LIN28B, TFCP2, ARMH1
